Source: Rummagene, which extracts columns of genes from supplementary tables. Genes are given as human symbols even where the study used another organism, and not in the table's order.

Genes (91): SNAP91 ESRP1 ARK2C SH3BP4 PARD3B PTPRF HADH DLGAP2 L3MBTL1 CDX2 CENPP GAL WDR17 SEC61G SETD2 VEGFD AMER1 ALB PPP2R3C OTUD7B EPHA3 CABP7 SLC12A3 RPP30 APC LIN28A ZNF750 NPRL2 MRPS17 UBXN4 CLDN1 PODXL HNF1B ZNF385D TMEM161B KRT15 CCDC198 DHX29 GLCE CRB2 CRHR2 SCARB1 AVEN JKAMP TSPAN8 GPATCH8 CHST8 CFAP36 FRAS1 MYO7A GRHL2 DLX3 DCDC2 SLC25A21 DPP10 SIN3A PHETA1 SPEN SNTB1 ANKS1A EPHB2 POMK SEC16B ASAH1 PTAR1 NUDT1 FAM149A POSTN ERBB4 LY86 ATXN10 RNF38 TFAP2E MYCBPAP CPNE8 FSTL4 FAP PDGFC PPP2R3B ABTB3 PLXNA2 DCN TOPORS CCDC71 PID1 GPATCH2L TNNC1 F2 CDH1 RMI2 FBXO48
Column: DVDY-250-191.nxml--Gene_name
Caption: (Ambion, #AM1931). cDNA synthesis using random primers and qRT‐PCR was performed as previously described. 2**7**  List of primer sequences used for qRT‐PCR analyses18S (reference gene)Rev28S (reference gene)EPAS1SOX10B3GAT1TFAP2BHOXC9HOXA2NGFRHES6AGPAT4HES5RASL11BFMN2TAGLN3NRCAMEGFP

Genes (13): BMI1 SOX2 HEY2 KLF6 NOTCH1 EZH2 NANOG KLF2 KLF4 SALL4 E2F4 HEY1 GLI1
Column: DVDY-250-191.nxml--a_Stem_cell_associated_genes

Genes (345): FGF2 MYCN ATF7IP FOXO4 MYOCD CASP8AP2 DAXX FGF7 ETS1 NFIC GLI3 SNAI1 TWIST2 GATA4 SP3 EPAS1 MXD3 RREB1 FOXM1 RBL1 NDN SKIL BRCA1 HDAC3 XBP1 NFIL3 RNF2 FOXA2 PCGF2 STAT3 SOX12 TFAP2C TEAD2 NFKBIA SMAD2 FMR1 FOXA1 EED NOG ZBTB7A FOXO1 MED1 PIAS1 SMARCB1 ID2 CARM1 SMAD4 EP300 CCNH AIRE EGR1 GATA1 BMAL2 EIF4G1 CITED4 SOX2 POU4F2 SP110 HAND1 POU2F1 TLX1 TBPL1 TCF7L1 TAF9 TP63 GTF2F1 CDKN2A GSC JARID2 IGF1 NRG1 TCF3 CTBP2 SNCAIP RUVBL2 MTA1 SCX FOXL2 BMP4 FGF16 TP73 GTF2B ARID1B SUFU TAL1 ATF2 ATN1 NFE2L2 ZNF217 FOSL1 TBX5 HIF1A MTDH ETS2 STAT1 BMP10 ACTN4 ANGPT2 GTF2H1 HOXD12 FOSL2 EIF4B SOX21 BCLAF1 MITF NRF1 NRG4 STAT5A ELAVL4 SOX7 VEZF1 EGF GMNN GTF2E1 SOX9 SOX6 ERG MSTN LHX8 E4F1 FOXH1 EZH2 PDLIM1 DLX5 PRRX2 YY1 E2F1 MTF2 NFE2L1 MEOX1 FOXC2 ELK1 ZBTB48 HEY1 GFI1 ZEB2 NOTCH1 TBX3 SPDEF PAX3 EAF2 IRF8 NCOA1 SSBP2 PGF CTNNB1 AGT RAX TBX21 HTT VEGFB MEN1 BMP2 TAF3 NFYB HEXIM1 GLI1 SRF THAP11 TSG101 HSF2 HOXC13 ID3 HOXC5 SIRT1 ESX1 RBPJ CCN2 E2F4 HDAC4 PREB E2F3 UHRF1 GATA6 CITED2 TWIST1 GPS2 MDM2 GLI2 NAB2 SREBF1 FGF4 MRTFA RUNX2 ONECUT2 TFDP1 POU5F1 BMAL1 COPS5 NEUROG3 ARNT PTTG1 ZEB1 TFAP4 CAND1 TEAD4 VENTX ALX1 FGF9 NODAL SOX3 CTCF SERTAD1 MYC DTX1 YAP1 GH1 TRIM29 MAX HEY2 ETV4 CCND1 BACH2 TLE5 ZNF202 LEP TGFB2 LEF1 KLF6 TGFB1 MESP2 L3MBTL2 EIF4E BMP6 HLX SHOX EOMES JDP2 HGF TBX2 SP1 PSMD10 BMI1 E2F5 ADNP GFM1 HR OSR2 ELF4 IRF4 ATF4 INHBA HDAC1 TGFB3 DDX20 YBX1 HOXA9 CDX2 RAD21 CDKN2C BRD7 DKK1 RELA HOXB2 HDAC2 RYBP SUPT4H1 MAFF ZIC3 GATA3 HNF1B SREBF2 SOX17 HOXA5 HSF4 SMARCA4 BRCA2 NANOG MYBL2 HDAC5 HNF4A MESP1 KLF2 PITX2 VDR TP53 RPS27L RPS14 E2F6 FOXD3 NRIP1 FOXC1 TLE1 RB1 NONO MYOD1 PHF6 CCNE1 BCL6B FOS FOXD1 MAFG MAF PAX6 ZNF326 SOX1 GTF2H4 ZNF197 MYCL CEBPA AMH PSMD9 DAZL ID1 KLF17 NGF EEF1E1 MAFK FGF8 YEATS4 GTF2F2 FOXO3 KLF4 YY2 IFI16 CREB1 EIF2S1 DMTF1 VEGFA SMAD3 MYB SP4 USF1 JUN TBX20 MLXIPL HOXA10 LYL1 BRF1 HTATIP2 E2F2 KDM5B HNRNPK KAT2B SMAD7 ING1 ZBTB49 ONECUT1 SALL4 TERF1 NFYA CBX2 PML EGR3 SOX10
Column: DVDY-250-191.nxml--Upstream_of_arrest_in_embryo_growth

Genes (96): CERS3 PDX1 STAT5A MYOD1 CERS4 ERF TEAD4 CCN5 GATA5 RFXANK YY1 LCOR MEF2C MYC KLF4 CEBPB TEAD3 ZNF431 ETV5 ZNF100 TBX5 MYOCD TFAP4 SMAD2 BMP2 ISX TFE3 KLF8 POU2F1 LEP SKI HNF1B PDLIM1 CERS5 TAF4 SNAI3 GRIP1 RYBP TFAP2C CBX5 KMT2D NFYB SOX9 ZEB1 ZNF254 GLIS1 FOXA2 VAX2 RFX2 FOXI1 SPDEF CDX2 FGF3 BMP4 CITED2 CCND1 CEBPA INHBA DKK1 CERS2 ZNF43 HAND2 ZNF85 GATA6 SOX21 VHL POU5F1 CCN6 GMNN TWIST2 FGF2 LMCD1 FOXA1 TP63 MEIS2 FGF1 FOXN3 ALX1 GATA4 WWC1 ZNF91 JMY EEF1D EHMT1 CERS6 HOXA7 MEF2D SNAI2 PRDM16 HMG20A AJUBA TGFB1 FGF16 SOX2 NFKBID ZNF429
Column: DVDY-250-191.nxml--Upstream_of_EPAS1

Paper: PMC7891386
